Paper: PMC12265383 (part 1 of 2)
Source: Rummagene, which extracts columns of genes from supplementary tables. Genes are given as human symbols even where the study used another organism, and not in the table's order.

Column: 12711_2025_986_MOESM1_ESM.xlsx-Table_S3-Unnamed_5
Genes (1239): AADAT, AAMP, ABCC5, ABCF3, ABHD2, ACACA, ACADL, ACADS, ACIN1, ACKR5, ACOT7, ACOXL, ACSS1, ACTG1, ACTN2, ACTR1A, ACVR1, ADAMTS10, ADAMTS14, ADAMTS17, ADAMTS2, ADAMTS3, ADAMTSL2, ADAMTSL3, ADAP1, ADCY9, ADD3, ADGRB3, ADGRF4, ADGRG7, ADGRL2, ADK, ADNP2, AFF4, AFG1L, AGAP3, AGMO, AGR2, AHCYL2, AIFM3, AIG1, AIMP1, AKAP6, AKR1C2, ALDH18A1, ALDH1A2, ALDH2, ALG3, AMPD3, ANAPC1, ANAPC7, ANKDD1B, ANKRD44, ANKRD6, ANKUB1, ANO10, ANO3, ANXA2, AOX1, AP1AR, AP2M1, AP2S1, AP4E1, APBA3, APCDD1, APTX, AQP9, ARHGAP22, ARHGAP25, ARHGAP26, ARHGAP35, ARHGAP9, ARHGEF1, ARHGEF11, ARHGEF18, ARHGEF26, ARHGEF3, ARHGEF38, ARID4B, ARIH2, ARL15, ARMC6, ARNT, ARNT2, ARPC4, ARPP21, ARVCF, ASAP3, ASNS, ASPHD2, ASPSCR1, ATCAY, ATG4C, ATG4D, ATG5, ATOSA, ATP6V1H, ATP8B3, ATP8B4, ATXN7, AUNIP, AVPR1B, AXL, B2M, B3GALNT1, B3GALT1, B4GALT1, BAHD1, BAP1, BAZ1B, BBX, BCAM, BCAS3, BCKDHB, BCL3, BCL6, BCR, BFSP2, BICRA, BIRC6, BKGD, BMP4, BNC1, BNC2, BRD4, BRME1, BRPF1, BSDC1, BSN, BSPH1, BTAF1, BTBD9, C19orf53, C21orf91, C3orf70, C5AR1, C5AR2, C9, CABIN1, CABP5, CACNA2D2, CALCRL, CALD1, CALM3, CALR, CAMK1, CAMK2D, CAMKMT, CAMTA1, CAPN13, CAPZB, CARS1, CASD1, CASP14, CASR, CBLC, CC2D1A, CC2D2B, CCBE1, CCDC141, CCDC148, CCDC150, CCDC159, CCDC178, CCDC188, CCDC28B, CCDC6, CCDC61, CCDC8, CCDC9, CCDC91, CCDC97, CCL21, CCN6, CCNB2, CCNJ, CCSER1, CD177, CD1E, CD274, CD68, CD79A, CD81, CDC42SE1, CDCA7L, CDH13, CDH15, CDH24, CDHR4, CDIP1, CDK14, CDK19, CDK2AP1, CDK6, CEACAM16, CEACAM19, CECR2, CELF5, CENPF, CENPT, CEP131, CEP152, CEP41, CERS3, CERS6, CERT1, CES5A, CFAP251, CFAP299, CFAP74, CFAP95, CFAP97, CHD6, CHEK2, CHMP4C, CHRD, CILP, CIT, CLASRP, CLCN2, CLEC3B, CLIC6, CLSTN2, CLUL1, CNOT6L, CNTLN, CNTN1, CNTN6, CNTNAP5, COCH, COL25A1, COL26A1, COL5A2, COLEC12, COMMD2, COPS7B, COQ6, CPA1, CPA4, CPN1, CRCP, CREB3L3, CRHBP, CRIM1, CRIP3, CRKL, CRPPA, CRYL1, CSMD3, CSN2, CSNK1G1, CSNK1G3, CSPG5, CSPP1, CTDSPL2, CTNNA3, CUEDC2, CXCL2, CYBRD1, CYP19A1, CYP2F1, CYP2S1, CYP4F3, CYP4F8, DAB2, DAB2IP, DACT3, DAPK2, DCAF15, DCC, DCDC1, DCDC2B, DCXR, DEF6, DENND1A, DENND2C, DENND4C, DEPDC1B, DERL3, DGCR8, DGKB, DHCR24, DHRS1, DHX34, DHX37, DIAPH3, DIP2C, DISC1, DKK2, DLG2, DMRTC2, DNAAF4, DNAH1, DNAH11, DNAH7, DNAJA3, DNAJA4, DNAJB6, DNAJC12, DNAJC6, DNM2, DNMT1, DOC2A, DOCK2, DOCK3, DOCK4, DOK7, DOT1L, DPH6, DPP10, DPY19L1, DPY19L4, DRG1, DSCAML1, DSG1, DSTYK, DTX3, DUOX1, DUOX2, DUOXA1, DUOXA2, DVL3, DYM, DYNC1I1, DYNLL1, DYSF, EBF1, ECE1, ECM1, EDIL3, EEF1AKMT4, EFCAB3, EFHC1, EFL1, EIF2B2, EIF3M, EIF4ENIF1, EIF4G1, EIF4G3, ELAPOR2, ELMOD3, ELOVL6, EMID1, ENOSF1, ENOX1, ENTPD1, ENTPD5, EPB41, EPB41L2, EPHB1, EPHX3, ERBIN, ERCC2, ERFL, ERMP1, ERP29, ESPN, ESRP2, ETS1, ETV6, EVA1A, EVI5L, EXOC6B, EXTL3, EYA4, F12, F2R, FAM131A, FAM13A, FAM13B, FAM162A, FAM178B, FAM227B, FAM53A, FAM81A, FANCD2, FARSA, FASN, FAXC, FBN1, FBXL13, FBXL4, FBXO15, FBXO22, FBXO34, FECH, FERMT2, FFAR4, FGD2, FGF12, FGF3, FGF9, FHAD1, FHIP1A, FHIT, FHL2, FHOD1, FIG4, FIZ1, FKRP, FMN1, FMNL2, FMO4, FN3K, FN3KRP, FNDC3A, FNDC3B, FOSB, FOXJ3, FOXK2, FOXP2, FRMD5, FRMD6, FRMPD2, FSAF1, FSCN2, FSD1L, FSIP1, FXR2, FYB1, GABPB2, GABRA1, GABRA2, GABRA5, GABRB3, GABRG3, GADD45GIP1, GADL1, GALK2, GALNT13, GALNT14, GALNT18, GAP43, GAPT, GASK1B, GBA3, GBE1, GCM1, GCNT1, GEMIN7, GFOD2, GGA2, GGA3, GGCX, GLDN, GLI1, GLRA1, GLRA3, GNA14, GNAQ, GNB5, GNGT1, GOLGA7B, GOLM2, GORASP2, GPAM, GPATCH4, GPBAR1, GPD2, GPR137C, GPR149, GPR157, GPR158, GPR171, GPR4, GPRC6A, GRIA2, GRIK2, GRIN2A, GRK3, GRM1, GRM2, GRM7, GRM8, GRSF1, GSS, GSTA1, GSTA4, GSTZ1, GTF2F2, GTPBP1, GUCD1, GZMH, HACL2, HAPLN1, HAUS6, HAUS8, HDAC9, HDHD2, HEATR1, HECTD1, HEPACAM2, HERC4, HERPUD2, HIF3A, HMBOX1, HMOX2, HNRNPUL1, HOXD13, HPS5, HSD17B6, HTR1E, HTR1F, ICAM2, IFRD2, IFT81, IGF1, IGF1R, IGF2BP2, IGFBP5, IKZF2, IL17B, IL27RA, ILF3, IMMP2L, IMPA1, IMPG2, INO80, INO80E, INPP4B, INPP5A, INPP5B, INPP5J, INSR, INVS, IQCC, IQSEC3, IRAG1, IRAK3, IRF7, ITGA2, ITGAV, ITGB1, ITIH1, ITIH3, ITK, ITPK1, ITSN2, JAK2, JCHAIN, JMJD4, KANK1, KANSL1L, KAT6B, KATNAL2, KATNIP, KAZN, KCNAB1, KCNG2, KCNH7, KCNIP4, KCNJ16, KCNK1, KCTD6, KCTD8, KDSR, KEL, KHDRBS2, KHSRP, KIAA0825, KIF15, KIF16B, KIF26B, KIF5A, KLB, KLF12, KLF7, KLHDC10, KLHL28, KLHL32, KLHL9, KLK15, KLK5, KLK7, KLK8, KMT5A, KPNA6, KRI1, KRT20, KRT78, KSR2, LACTB, LAMA4, LARP1, LARP4, LDHB, LDHC, LDLRAD4, LEO1, LGALS13, LGSN, LHFPL2, LHFPL3, LHFPL4, LIAS, LIG1, LIMK2, LIPC, LIPG, LIPH, LMBR1L, LOXHD1, LRIG1, LRMDA, LRP1B, LRP3, LRRC17, LRRC28, LRRC31, LRRC4B, LRRC75B, LRRIQ3, LRRK1, LRRTM4, LSAMP, LTBP2, LURAP1L, LUZP1, LUZP2, LYSMD1, LZTR1, MACROD2, MACROH2A2, MAGI1, MALT1, MAN1C1, MANF, MAP2, MAP2K7, MAP3K13, MAP4, MAP9, MAPK4, MAPK6, MAPKAP1, MAPT, MARCHF1, MARCHF4, MATK, MB21D2, MBD1, MBNL1, MC5R, MCTP1, MDGA2, MECOM, MED12L, MED7, MED9, MEF2C, MEGF11, MEI4, MEIKIN, MEIOSIN, MEST, METTL24, METTL4, METTL8, MGA, MGAM2, MGAT4A, MICAL2, MICAL3, MIF4GD, MIX23, MKLN1, MKRN2, MLANA, MLH3, MLLT10, MLLT11, MLLT3, MME, MMEL1, MOCS2, MORC2, MPDU1, MRAS, MRI1, MRPL22, MRPL4, MRPS25, MRPS35, MRTFB, MSRB3, MTMR11, MTMR14, MTOR, MTUS2, MTX2, MYBPC3, MYCBP2, MYH15, MYL3, MYO1E, MYO1F, MYO5A, MYO9B, NAA35, NAA60, NALF1, NANOS2, NANOS3, NARF, NARS1, NAXE, NBAS, NCAM1, NCKAP5L, NCOA2, NCOR2, NDUFAF6, NDUFB1, NDUFB6, NDUFS1, NEB, NEDD4L, NEGR1, NEK4, NEMP1, NETO1, NFATC3, NFIB, NFIC, NFIX, NFS1, NKAIN2, NLGN1, NLN, NLRP9, NMD3, NMNAT3, NMRAL1, NOC2L, NOC3L, NOP53, NOP9, NOTCH3, NOVA2, NPAS1, NPAS3, NPEPL1, NPFFR2, NPNT, NPSR1, NR6A1, NRG1, NSMAF, NT5C2, NTM, NTN5, NTPCR, NTRK2, NTRK3, NTSR1, NUDT3, NUDT6, NUP133, NUP155, NUP85, NUTF2, NWD1, NYNRIN, OAZ2, OSBP2, OSGEP, OTUD7A, P2RY11, P2RY12, P2RY14, PACS1, PAG1, PAH, PALD1, PAPPA, PAPSS1, PAQR8, PAQR9, PARD6G, PARVA, PATJ, PAX9, PBX1, PCCA, PCDH18, PCDH9, PCSK5, PCYOX1, PCYOX1L, PDCD4, PDE10A, PDE1A, PDE3A, PDE4D, PDE6C, PDE7B, PDLIM1, PEPD, PET100, PGD, PGLYRP1, PGM5, PGPEP1L, PHF2, PHF24, PHF7, PHKB, PHRF1, PI4KA, PIAS2, PIK3C2G, PIK3CB, PIP4K2C, PIP5K1A, PITPNM2, PKP4, PLA2G3, PLA2G4A, PLA2G4E, PLBD1, PLCB1, PLCE1, PLEKHA5, PLEKHA7, PLIN1, PLPPR2, PNISR, PODNL1, POLK, POLR1F, POLR1G, POMGNT2, POMT2, POP5, POU6F2, PPAN, PPARG, PPFIA2, PPM1H, PPM1L, PPP1R13L, PPP1R1C, PPP1R37, PPP2R3A, PRDM16, PRDM5, PRDM6, PREP, PRKACB, PRKAG2, PRKCZ, PRKD2, PRKG1, PRPF19, PRR29, PRRX1, PRSS12, PSMA4, PSMB7, PSMD13, PSMD2, PSMD6, PTAFR, PTAR1, PTGES3, PTH2R, PTPN11, PTPN14, PTPRC, PTPRD, PTPRK, PTPRM, PTPRQ, PUM1, PUM2, PUS7, PXN, QRICH1, QRSL1, QTGAL, R3HDM2, RAB37, RAB3C, RAB40B, RAB43, RABGAP1L, RAD21, RAD23A, RAD54L2, RALGAPA1, RALY, RANBP10, RANBP17, RAPGEF2, RAPGEF5, RARRES1, RASA2, RASGRF2, RAX2, RBBP5, RBCK1, RBFOX1, RBM19, RBMS1, RCL1, RDH16, REC114, REDIC1, REEP3, RETREG3, RETSAT, RFX1, RGMB, RGS22, RGS9, RHBDF2, RHOA, RIC1, RIC3, RIMKLB, RIPK2, RIPOR1, RNASE12, RNF10, RNF125, RNF138, RNMT, ROBO1, ROBO2, ROBO3, ROR2, RORA, RORB, RPF2, RPL4, RPN1, RPRD2, RPS3, RRP12, RTCA, RTN2, RTTN, RUNDC3B, SAE1, SAMD12, SARDH, SBNO1, SCFD2, SCG3, SDR9C7, SEC14L5, SEC23A, SEC24D, SELENOM, SELENOP, SEMA3G, SEMA6C, SEMA6D, SEPTIN9, SERPINB10, SERPINB11, SERPINB7, SERPINB8, SERPIND1, SESTD1, SETBP1, SETD5, SF3A3, SF3B4, SFXN2, SGCE, SGSM2, SH3RF3, SI, SIN3B, SIPA1L1, SIRT1, SIRT3, SIRT4, SKI, SKIC8, SLC10A7, SLC12A1, SLC12A8, SLC15A5, SLC1A5, SLC1A6, SLC24A2, SLC25A13, SLC25A21, SLC25A41, SLC30A5, SLC38A10, SLC38A6, SLC38A9, SLC39A11, SLC4A4, SLC60A1, SLC66A1, SLC66A2, SLC6A12, SLC7A11, SLC9A1, SLC9A9, SLCO1C1, SLCO3A1, SMAD2, SMAD3, SMAD6, SMARCA2, SMARCB1, SMARCC1, SMC3, SMCHD1, SMG6, SMO, SMPD4, SMTN, SMU1, SMYD1, SND1, SNRPA, SNRPG, SNX13, SNX18, SNX2, SORBS1, SORD, SOX5, SPAG16, SPAG6, SPATA16, SPATS2L, SPDL1, SPG11, SPOCK3, SPPL2A, SPPL3, SPRING1, SPRY1, SREBF2, SRGAP3, SRPK2, SRSF4, SSBP2, SSMEM1, ST18, ST3GAL6, ST8SIA5, STAC3, STAT2, STAU2, STIL, STK39, STPG4, STRN3, STRN4, STX8, SUCLG2, SULT1B1, SULT2A1, SULT2B1, SV2C, SVEP1, SYDE1, SYNE2, SYNGR4, SYNPO2, SYT14, TAC3, TADA3, TAF10, TAF3, TANGO2, TARS2, TAS1R3, TBC1D32, TBC1D8, TBCA, TBCD, TBCK, TBK1, TBL1XR1, TCF20, TCF4, TCF7L2, TCTN3, TEAD1, TEKTL1, TENM2, TERB1, TERB2, TEX10, TEX264, TEX46, TFDP2, TGFB1, TGFBR2, TGFBRAP1, THEMIS, THSD7A, THUMPD3, TIA1, TIMM21, TIMM44, TIPE2, TIPE3, TJP3, TKT, TLE2, TLL2, TLN2, TMED1, TMED8, TMEFF2, TMEM126B, TMEM14A, TMEM192, TMEM245, TMEM50A, TMPRSS11A, TMPRSS11F, TMTC1, TNKS, TOGARAM1, TOM1L2, TOMM20, TOMM7, TPP1, TPST1, TRAF5, TRAM2, TRIB3, TRIM37, TRIM69, TRIO, TRMO, TRNP1, TRPC4AP, TRPM3, TRPM7, TRPV1, TRPV5, TSC22D2, TSEN2, TSLIG2, TSNAXIP1, TSPAN16, TSPAN33, TSR1, TSSK3, TTC23, TTC28, TTC34, TTLL7, TUB, TUBG1, TULP1, TXNDC16, TXNDC9, TXNL4A, TXNRD2, UBA7, UBE2J2, UBE2NL, UBE2W, UCK2, UEVLD, ULK4, UNC13C, UNC5C, UNC80, UPB1, UPF2, USP53, UTP3, VCAN, VEPH1, VLDLR, VPS13A, VPS13D, VPS53, VSX1, VWA3B, VWA5B2, WAPL, WBP1L, WDFY4, WDR36, WDR75, WNT7A, WWP1, WWP2, WWTR1, XAB2, XPNPEP1, XPOT, YES1, YIPF5, YJU2B, YLPM1, YTHDC1, ZBTB39, ZBTB7C, ZC3H15, ZC3H4, ZCCHC24, ZCCHC7, ZFAND3, ZFAND4, ZFHX3, ZFHX4, ZFR2, ZFYVE27, ZHX3, ZMYM2, ZMYND11, ZNF268, ZNF283, ZNF296, ZNF318, ZNF366, ZNF395, ZNF404, ZNF407, ZNF410, ZNF461, ZNF507, ZNF516, ZNF536, ZNF592, ZNF76, ZNF789, ZNRF3, ZP4, ZSWIM2, ZSWIM9, ZWILCH, ZWINT

Column: 12711_2025_986_MOESM1_ESM.xlsx-Table_S4-Unnamed_5
Genes (1682): A1CF, AADAT, AAK1, AAMP, AATF, ABCA1, ABCA12, ABCA4, ABCB10, ABCC1, ABCC10, ABCC5, ABCF3, ABHD12, ABHD2, ABHD3, ABI1, ABLIM3, ABTB2, ACACA, ACAD10, ACADL, ACAN, ACIN1, ACKR2, ACKR5, ACP5, ACSF2, ACSF3, ACSL1, ACSS1, ACTG1, ACTN2, ACTR1A, ACTRT2, ACVR1, ACVR1C, ADAM12, ADAM23, ADAM30, ADAMTS14, ADAMTS17, ADAMTS18, ADAMTS2, ADAMTS20, ADAP1, ADARB2, ADCY9, ADGRE3, ADGRF4, ADGRG7, ADGRL2, ADH4, ADK, ADNP2, AEN, AFF4, AFG2A, AGAP3, AGMO, AGR2, AHCYL2, AHR, AIFM3, AIMP1, AKAP11, AKAP6, AKR1C2, ALB, ALDH18A1, ALDH1A2, ALDH2, ALDOB, ALG3, ALPK2, ALYREF, ANAPC1, ANAPC7, ANGPTL6, ANKDD1B, ANKRD13C, ANKRD33B, ANKRD35, ANKRD39, ANKRD44, ANKS1B, ANKS3, ANLN, ANO1, ANO10, ANO6, ANPEP, ANXA2, AOAH, AOX1, AP1M1, AP2S1, AP4B1, AP4E1, APBB2, APCDD1, APTX, AQP9, ARHGAP12, ARHGAP15, ARHGAP20, ARHGAP22, ARHGAP25, ARHGAP26, ARHGAP35, ARHGEF11, ARHGEF12, ARHGEF18, ARHGEF26, ARHGEF3, ARHGEF38, ARID1B, ARID2, ARID4B, ARIH2, ARL15, ARL6IP6, ARMC6, ARNT, ARNT2, ARPC4, ARV1, ARVCF, ASCC3, ASNS, ASPHD2, ASPSCR1, ASTN1, ASTN2, ASXL1, ATAD2B, ATCAY, ATG4D, ATG5, ATL2, ATOSA, ATP13A5, ATP2B2, ATP2B4, ATP5MK, ATP6V1H, ATP8A2, ATP8B3, ATP8B4, ATRNL1, ATXN7, ATXN7L1, AVPR1B, AXL, B3GALNT1, B3GALT1, B4GALT1, BAP1, BAZ1B, BBS9, BCAM, BCAS3, BCAT2, BCL2L15, BCL3, BCL6, BCR, BHMT, BICRA, BKGD, BLTP3B, BMAL1, BMP4, BMPER, BNC2, BRD1, BRD4, BRME1, BRMS1L, BRPF1, BSDC1, BSPH1, BTAF1, BTBD2, BTBD9, C13orf42, C17orf78, C19orf38, C19orf53, C21orf91, C2orf42, C4orf17, C5AR1, C9, C9orf85, CABP5, CACHD1, CACNA2D3, CACNB2, CACNB4, CACNG3, CADM1, CADM2, CADPS2, CAGE1, CALD1, CALM3, CAMK1, CAMK2D, CAMKMT, CAMTA1, CAP2, CAPZB, CARF, CARMIL1, CARS1, CASP14, CASR, CAVIN4, CBFA2T3, CBLC, CC2D1A, CC2D2B, CCBE1, CCDC136, CCDC15, CCDC150, CCDC159, CCDC178, CCDC18, CCDC6, CCDC85A, CCDC91, CCDC97, CCL21, CCNE2, CCNJ, CCNY, CCSER1, CCSER2, CD177, CD207, CD22, CD274, CD53, CD68, CD81, CD96, CDC42SE1, CDCA7L, CDCP1, CDH12, CDH13, CDH15, CDH18, CDH19, CDH22, CDH24, CDH4, CDH8, CDHR2, CDIP1, CDK14, CDK19, CDK2AP1, CDK6, CDKAL1, CDR2, CEACAM16, CEACAM19, CECR2, CELF5, CENPF, CENPT, CEP128, CEP131, CEP152, CEP250, CEP295, CEP41, CEP63, CEP85, CEP89, CERS6, CERT1, CFAP299, CFAP61, CFAP74, CFAP95, CFAP97, CFTR, CGNL1, CHCHD3, CHCHD4, CHD5, CHD6, CHLSN, CHMP3, CHMP4C, CHODL, CHRD, CILP, CIT, CLASRP, CLCN2, CLDN18, CLEC17A, CLIC6, CLPX, CLSTN2, CLUL1, CLYBL, CNOT10, CNOT3, CNOT8, CNTN4, CNTN5, CNTN6, COBLL1, COL13A1, COL14A1, COL26A1, COL5A2, COL8A2, COL9A1, COLEC12, COMMD9, COPB1, COPS7B, COQ6, CORIN, CPA1, CPA2, CPA4, CPEB3, CPN1, CPNE5, CPNE8, CPPED1, CRCP, CREB3L3, CREBRF, CRHBP, CRIM1, CRKL, CROCC, CRPPA, CRTC1, CRYL1, CSN2, CSNK1G1, CSNK1G3, CSPP1, CSTA, CTDSPL, CTDSPL2, CTLA4, CTNNA3, CTSS, CTTNBP2, CUX1, CWC27, CXCL2, CYB561A3, CYBRD1, CYP20A1, CYP2S1, CYP2U1, CYP4F3, CYP4F8, CYP8B1, DAB2, DACH1, DACT3, DAPK2, DAPL1, DAZAP1, DBX2, DCAF15, DCAKD, DCBLD2, DCC, DCDC1, DCDC2B, DCP1B, DCTPP1, DCXR, DEF6, DENND1A, DENND2C, DENND3, DENND4C, DENND6A, DEPDC1B, DEPTOR, DERA, DGKB, DGKI, DGKQ, DHCR24, DHX34, DHX37, DHX9, DIAPH3, DIP2C, DISC1, DKK2, DKK3, DLG2, DLGAP2, DLGAP4, DLST, DMGDH, DMRTC2, DNAAF4, DNAH1, DNAH11, DNAH7, DNAI1, DNAI4, DNAJA3, DNAJA4, DNAJB6, DNAJC12, DNM2, DNTT, DOCK10, DOCK2, DOCK3, DOT1L, DPP10, DPP9, DPY19L1, DPYD, DRG1, DSCAML1, DSTYK, DTNA, DTX3, DUOX1, DUOX2, DUOXA2, DYM, DYNC1I1, DYRK1B, DYSF, EBF1, EBF2, ECE1, ECM1, EDARADD, EDEM1, EDNRA, EEF1AKMT3, EEF1AKMT4, EEFSEC, EFCAB3, EGFR, EGR4, EIF3M, EIF4A1, EIF4EBP2, EIF4G1, EIF4G3, ELAPOR2, ELL2, ELMOD1, ELMOD2, ELMOD3, ELOVL6, EMB, EMILIN2, EMSY, ENKUR, ENOSF1, ENOX1, ENTPD1, ENTPD5, ENTREP1, EPB41L2, EPHB1, EPHB2, ERAL1, ERBIN, ERCC2, ERCC6, ERP29, ESRP2, ESRRB, ETFA, ETS1, ETV5, ETV6, EVA1A, EXOC7, EXTL3, F12, FADS1, FADS6, FAM131A, FAM135A, FAM13B, FAM227B, FAM234B, FAM53A, FAM53B, FAM78B, FAM81A, FANCM, FAR1, FASN, FAXC, FBL, FBN1, FBRSL1, FBXO10, FBXO34, FBXO42, FCRL6, FECH, FERMT2, FEZ2, FFAR4, FGD2, FGD3, FGF12, FGF9, FHAD1, FHOD1, FIG4, FKRP, FLI1, FMNL2, FMO1, FN3K, FN3KRP, FNDC3A, FNDC3B, FOCAD, FOSB, FOXA3, FOXJ3, FOXK2, FOXP2, FRAS1, FRK, FRMD3, FRMD4A, FRMD5, FRMD6, FRMD8, FRMPD2, FRYL, FSAF1, FSCN2, FSD1L, FXR2, FYB1, FYTTD1, FZD4, GABBR2, GABPB2, GABRA5, GABRB2, GABRB3, GABRG3, GABRR2, GADL1, GAL, GALK2, GALNT13, GALNT18, GALNT3, GALNT9, GAPT, GAS7, GASK1B, GATA4, GBF1, GCK, GCNT1, GDF6, GEMIN5, GGA2, GGA3, GGCX, GIMD1, GLDN, GLRB, GNA14, GNAQ, GNGT1, GNPAT, GNPTAB, GOLGA3, GOLGA4, GOLGA7B, GOLM2, GORASP2, GOSR1, GPAM, GPATCH4, GPBAR1, GPC5, GPC6, GPD2, GPN1, GPR137C, GPR158, GPR160, GPR161, GPR171, GPR4, GPR63, GPRC5C, GPRC6A, GPX6, GRAMD1B, GRHL2, GRID1, GRIK2, GRIK4, GRIN2A, GRIN3A, GRIP1, GRK3, GRM2, GRM3, GRM4, GRM7, GRM8, GRSF1, GSG1L, GSTA1, GSTA4, GSTZ1, GTF2F2, GUCD1, GULP1, GZMH, HACL2, HAO2, HAPLN1, HARS1, HAUS6, HBB, HDAC9, HDDC2, HDHD2, HDIP1, HEATR1, HECTD1, HELT, HEPACAM2, HERC4, HERPUD2, HIF3A, HK1, HMOX2, HNF1B, HNRNPUL1, HOMER2, HPS5, HRH2, HS3ST4, HS6ST3, HSD11B1, HSD17B6, HSP90B1, HTR1E, HTR1F, HTR2B, HTRA3, HYKK, ICAM2, IDE, IFT122, IFT22, IFT80, IFT81, IFT88, IGF1, IGF1R, IGF2BP2, IGFBP2, IGFBP5, IGSF10, IKZF2, IL17B, IL17D, IL27RA, ILF3, ILK, ILRUN, IMMP2L, IMPA1, IMPG2, INA, INO80, INO80D, INPP4A, INPP4B, INPP5J, INSM2, INSYN1, INSYN2B, INVS, IP6K3, IQCC, IQCJ, IQGAP2, IRAG1, IRAK3, IRF8, ISL1, ITFG1, ITGA2, ITGA6, ITGA8, ITGA9, ITGAV, ITGB1, ITGB4, ITIH1, ITIH3, ITK, ITPK1, ITPRID2, IZUMO3, JAG1, JAK2, JCHAIN, JMJD4, KANK1, KANSL1, KANSL1L, KATNAL2, KCNB1, KCNB2, KCNG2, KCNH7, KCNIP4, KCNJ16, KCNK1, KCNMA1, KCNN2, KCNQ5, KCTD19, KDM1A, KDSR, KEL, KGD4, KHDRBS2, KIAA1755, KIF13A, KIF15, KIF16B, KIF26B, KIF5A, KIRREL1, KIRREL3, KLB, KLF12, KLF7, KLHDC10, KLHL28, KLHL9, KLK15, KLK4, KLK5, KLK7, KMT2C, KMT5A, KNDC1, KPNA6, KRCC1, KRI1, KRT20, KRT78, KSR2, LACTB, LAMA4, LARP1, LARP4, LASP1, LCLAT1, LDHB, LDHC, LDLRAD4, LEMD3, LENG1, LEO1, LEPR, LGI4, LGR5, LGR6, LGSN, LHFPL2, LHFPL3, LHFPL4, LHFPL5, LIAS, LIG1, LIMCH1, LIMK2, LIPC, LIPG, LIPH, LIX1, LMAN1, LMBR1L, LMNTD1, LMO7, LMTK3, LONP2, LONRF2, LOXHD1, LPCAT2, LPIN2, LRCH3, LRIG1, LRP1B, LRP6, LRRC1, LRRC28, LRRC31, LRRC4B, LRRC7, LRRC75B, LRRIQ3, LRRIQ4, LRRK1, LRRTM3, LRRTM4, LSAMP, LTBP2, LURAP1L, LUZP2, LYN, LYPD4, LYSMD2, LZTR1, MACROD2, MAGI1, MAL2, MALT1, MAN1C1, MANF, MAP2, MAP2K7, MAP3K1, MAP3K20, MAP4, MAP4K3, MAP7D1, MAP9, MAPK1, MAPK4, MAPKBP1, MAPT, MARCHF1, MARCHF4, MARCO, MARVELD2, MASP1, MATCAP2, MATK, MB21D2, MBNL1, MBOAT1, MC5R, MCTP1, MDGA2, ME1, ME3, MECOM, MED12L, MED13L, MED7, MED9, MEF2A, MEGF11, MEGF6, MEI4, MEIOSIN, MEST, METTL1, METTL24, METTL4, METTL8, MFAP2, MGA, MGAM2, MGAT4A, MGAT5, MICAL2, MICAL3, MIF4GD, MINDY3, MINDY4B, MIS18BP1, MKLN1, MKRN2, MLANA, MLLT11, MLLT3, MME, MN1, MOB1B, MORC2, MOXD1, MPDU1, MPP7, MRAS, MRI1, MRPL12, MRPL4, MRPS7, MRTFB, MSANTD3-TMEFF1, MSH3, MSRB3, MTCH1, MTCL2, MTIF2, MTMR14, MTOR, MTSS1, MTUS2, MTX2, MVP, MX2, MYBPC3, MYL3, MYO1E, MYO1F, MYO5A, MYO7A, MYO9B, MYPN, MYRFL, NAA35, NAALADL2, NADSYN1, NALCN, NALF1, NAP1L4, NARF, NAV3, NAXE, NBAS, NCKAP5L, NCLN, NCOA2, NCOA7, NCOR2, NDUFAF2, NDUFAF6, NDUFB1, NDUFB6, NDUFS1, NDUFV1, NEB, NEDD4L, NEGR1, NEK11, NEK4, NELL2, NEO1, NETO1, NFATC2, NFATC3, NFATC4, NFIA, NFIC, NFILZ, NFIX, NFS1, NGF, NIBAN1, NID1, NIN, NINL, NIPSNAP3A, NIT2, NKAIN2, NKAIN3, NLGN1, NLN, NLRP9, NMD3, NMNAT3, NMRAL1, NNT, NOC2L, NOC3L, NOP53, NOS2, NOTCH3, NOTUM, NOVA1, NPAS1, NPAS2, NPAS3, NPEPL1, NPEPPS, NPFFR2, NPNT, NPSR1, NR1H4, NR3C2, NR6A1, NRG1, NRG3, NRXN3, NSF, NSMAF, NT5C2, NTM, NTPCR, NTRK3, NTSR1, NUDT17, NUDT3, NUMA1, NUP133, NUP153, NUP155, NUP85, NUTF2, NWD1, NYAP2, NYNRIN, OPCML, OR10T2, ORAI3, OSBP2, OSBPL3, OSGEP, OTUD7A, OTUD7B, OVOL1, OXCT1, OXR1, OXTR, P2RY12, P2RY14, P4HA1, PACS1, PACSIN2, PAG1, PAH, PAK5, PALD1, PANK4, PAPPA, PAQR8, PAQR9, PARN, PARVA, PATJ, PAX9, PBX1, PBX4, PCDH7, PCDH9, PCLO, PCSK2, PCSK5, PCYOX1, PCYOX1L, PDCD11, PDCD1LG2, PDCD4, PDE1A, PDE3A, PDE4D, PDE6C, PDGFD, PDLIM7, PDSS1, PEAK1, PELI2, PEPD, PHC2, PHC3, PHF21A, PHF7, PHLDA1, PHTF2, PI4KA, PI4KB, PIAS3, PIK3C3, PIK3CB, PIP4K2C, PIP5K1B, PITPNM2, PKMYT1, PKNOX2, PKP4, PLA2G1B, PLA2G3, PLA2G4A, PLA2G4E, PLA2G4F, PLBD1, PLBD2, PLCB1, PLCB4, PLCD3, PLCE1, PLCH1, PLCL1, PLEKHA5, PLGRKT, PLIN1, PLPPR2, PLXNA4, PNISR, PNKD, PODNL1, POLK, POLR1A, POLR1F, POLR1G, POLR2H, POMGNT2, POMT2, POP5, POR, POSTN, POU6F2, PPA2, PPARD, PPARG, PPFIA2, PPFIBP1, PPIB, PPM1H, PPM1L, PPME1, PPP1R13L, PPP1R37, PPP1R3B, PPP1R42, PPP1R9A, PPP6R3, PRDM15, PRDM16, PRDM5, PRDM6, PREP, PRIM2, PRKACB, PRKAG2, PRKCA, PRKCB, PRKD2, PRKG1, PRKG2, PROSER2, PRPF31, PRR29, PRR5L, PRRC2C, PRSS12, PRTG, PSD3, PSMA4, PSMD1, PSMD2, PSMD6, PTAR1, PTGER3, PTGER4, PTPN11, PTPN14, PTPN22, PTPRC, PTPRD, PTPRK, PTPRM, PTPRN2, PUM1, PUS7, PWWP3A, PYGB, QRFPR, QRICH1, QTGAL, QTRT1, R3HDM2, RAB30, RAB37, RAB3C, RAB40B, RAB43, RABGAP1L, RAD54L2, RAE1, RAI14, RALGAPA1, RALY, RANBP10, RANBP17, RAPGEF2, RAPGEF5, RASA2, RASD1, RASGRF2, RASSF5, RASSF8, RAX2, RB1, RBBP5, RBFOX1, RBFOX3, RBM19, RBM46, RBM47, RBMS3, RDH16, REC114, RELCH, RELN, RETREG3, RETSAT, REV1, REX1BD, RFC3, RFX1, RGS22, RGS5, RGS9, RHCE, RIC3, RNASE12, RNF10, RNF125, RNF19A, RNF7, RNMT, ROBO1, ROBO2, ROBO3, RORA, RORB, RPL4, RPRM, RPS3, RPS6KA2, RPS6KC1, RPS6KL1, RRP1, RRP12, RSPO2, RTCA, RTN2, RTTN, RUFY3, RUNDC3B, RUNX1T1, RXFP1, RXFP2, RXRG, S100A2, S1PR4, SAE1, SAMD12, SARDH, SAYSD1, SCFD2, SCG3, SCIN, SCLY, SCN9A, SCUBE1, SDCBP, SDCCAG8, SDHD, SDK1, SDR9C7, SEC24D, SELENOM, SELENOP, SEMA6C, SEMA6D, SEPTIN10, SEPTIN9, SERPINB10, SERPINB11, SERPINB7, SERPIND1, SERTAD2, SETBP1, SETD5, SF3A3, SFT2D2, SFXN2, SGCE, SGCZ, SGMS2, SGPP2, SGSH, SGTB, SH3D19, SH3GL3, SH3PXD2A, SH3RF3, SHANK2, SHLD2, SHPRH, SI, SIAH2, SIK3, SIN3B, SIRT1, SIRT6, SKA2, SKAP1, SKIC8, SLC10A7, SLC12A8, SLC13A1, SLC14A1, SLC1A3, SLC1A5, SLC1A6, SLC22A17, SLC24A1, SLC24A2, SLC24A3, SLC24A5, SLC25A13, SLC25A21, SLC25A26, SLC25A33, SLC2A13, SLC2A7, SLC38A10, SLC38A6, SLC38A9, SLC39A11, SLC44A1, SLC44A5, SLC4A4, SLC5A12, SLC60A1, SLC66A1, SLC7A11, SLC8A2, SLC9A1, SLC9A2, SLC9A9, SLCO1C1, SLCO3A1, SLCO4A1, SLIT3, SMAD3, SMAD6, SMAP1, SMARCA2, SMARCC1, SMC3, SMC4, SMG6, SMIM31, SMO, SMPD4, SMTN, SMU1, SMYD1, SNAP29, SNAP47, SND1, SNRPG, SNU13, SNX13, SNX14, SNX18, SNX22, SNX32, SOAT1, SORBS1, SORD, SORL1, SORT1, SOX5, SPAG1, SPAG16, SPAG6, SPATA6, SPATS2L, SPDL1, SPEF2, SPIDR, SPINK5, SPOCK3, SPPL2A, SPRING1, SPRY1, SPRY4, SPRYD7, SPTBN4, SREBF2, SRGAP3, SRPK1, SRPK2, SRSF3, SSMEM1, ST3GAL3, ST3GAL6, ST8SIA1, ST8SIA5, STAP2, STAT1, STAU2, STIL, STIM1, STK32C, STK39, STMN2, STOX2, STPG4, STRN3, STRN4, STT3B, STXBP2, STYXL1, SUCLA2, SUCLG2, SUCNR1, SUGCT, SULT1B1, SULT2A1, SULT2B1, SUSD3, SV2C, SVEP1, SWT1, SYCP2, SYMPK, SYNDIG1, SYNE2, SYNGR4, SYT14, SYT6, SYT9, SYTL3, TAC3, TAF10, TAF12, TAF3, TAF4, TAF5, TANC2, TARS2, TBATA, TBC1D16, TBC1D19, TBC1D23, TBC1D8, TBCA, TBCD, TBCK, TBK1, TBL1XR1, TBX19, TCF20, TCF7L2, TCTN3, TDRD5, TEAD1, TEAD3, TEKT1, TEKTL1, TENM2, TENT5B, TEP1, TESMIN, TEX10, TEX264, TFDP2, TFEC, TFPI, TFPT, TGFA, TGFB1, TGFBR2, TGFBRAP1, TGIF2, THAP11, THEMIS, THOP1, THPO, THSD7A, THSD7B, THUMPD3, TIA1, TIMM44, TIPE2, TIPE3, TKT, TLCD5, TLL2, TLN2, TMED1, TMED4, TMED8, TMEM131, TMEM131L, TMEM135, TMEM138, TMEM14A, TMEM161B, TMEM178B, TMEM192, TMEM212, TMEM232, TMEM245, TMEM40, TMEM42, TMEM43, TMEM50A, TMOD3, TMPRSS11E, TMPRSS11F, TNFRSF9, TNFSF13B, TNIP3, TNKS, TOGARAM1, TOM1L2, TOMM20, TOMM7, TP63, TPD52L1, TPH2, TPP1, TPRG1, TPST1, TRA2B, TRAF5, TRAM2, TRAPPC3, TRDN, TRERF1, TRIB3, TRIM69, TRIO, TRMT1L, TRNP1, TRPC4AP, TRPM3, TRPM7, TRPS1, TRPV1, TRPV5, TSC2, TSC22D2, TSEN2, TSHZ1, TSHZ3, TSNAX, TSNAXIP1, TSPAN16, TSPAN33, TSSK3, TTC13, TTC23, TTC28, TTC33, TTC34, TTC7A, TTLL7, TUB, TUBG1, TULP1, TWF2, TXNRD1, TXNRD2, TYMS, UAP1, UCHL3, ULK2, ULK4, UNC13C, UNC5C, UNC80, UNC93A, UPB1, UPF2, UQCC6, USP24, USP46, USP6NL, USP8, UTP3, VAMP5, VCAN, VEPH1, VGLL3, VGLL4, VPS13A, VPS37C, VPS41, VPS50, VSX1, VTI1A, VWA3B, VWA5B2, VWC2L, WBP1L, WDR55, WDR75, WDTC1, WIF1, WIPF3, WNT7A, WRNIP1, WWP1, WWP2, WWTR1, XIRP2, XKR4, XPNPEP1, XPOT, YARS2, YDJC, YES1, YIPF4, YIPF5, YJU2B, YLPM1, YPEL2, YTHDC1, YTHDC2, ZBTB16, ZBTB39, ZBTB7C, ZC3H15, ZC3H4, ZCCHC17, ZCCHC7, ZDHHC8, ZEB2, ZFAND4, ZFHX3, ZFPM2, ZFR2, ZFYVE27, ZMAT3, ZMYND11, ZNF18, ZNF22, ZNF296, ZNF318, ZNF333, ZNF366, ZNF385B, ZNF395, ZNF397, ZNF404, ZNF407, ZNF410, ZNF423, ZNF461, ZNF512, ZNF516, ZNF521, ZNF536, ZNF592, ZNF609, ZNF662, ZNF76, ZNHIT1, ZP4, ZSCAN2, ZSWIM2, ZSWIM9, ZWILCH
